Paper: PMC8239292
Source: Rummagene, which extracts columns of genes from supplementary tables. Genes are given as human symbols even where the study used another organism, and not in the table's order.

Column: fonc-11-681781.nxml--Writer_Eraser
Caption: mechanisms. Here, we emphasize the effects of different m6A-related molecules on cancer metastasis ( **Table 1**)  Roles of key m6A members in the metastasis of various cancersMETTL3SOX2pri-miR-1246OncogeneSnailMETTL14Anti-oncogeneKIAA1429FTOALKBH5
Genes (6): METTL14 ALKBH5 VIRMA SOX2 METTL3 FTO
